Paper: PMC10961339
Source: Rummagene, which extracts columns of genes from supplementary tables. Genes are given as human symbols even where the study used another organism, and not in the table's order.

Column: Table_3.xls-MP_list_CRC2IBD-CRC_Malignant_MP_1
Genes (50): ANLN, ARHGAP11B, BIRC5, CCNA2, CCNB1, CCNB2, CDC20, CDCA3, CDCA5, CDK1, CDKN3, CENPA, CENPN, CENPW, CEP55, CKAP2, CKS1B, DTYMK, FEN1, FOXM1, GINS2, H2AZ1, HMGB2, HMGN2, HMMR, MAD2L1, MND1, MYBL2, NEK2, NMU, NUF2, NUSAP1, PBK, PLK1, PRC1, PRR11, PTTG1, RACGAP1, RNASEH2A, RRM2, SPC25, STMN1, TK1, TOP2A, TPX2, TROAP, UBE2C, UBE2S, UBE2T, ZWINT

Column: Table_3.xls-MP_list_CRC2IBD-CRC_Epithelial_MP_1
Genes (50): ANLN, ARHGAP11A, ASPM, AURKA, AURKB, BIRC5, BUB1, CCNA2, CCNB1, CCNB2, CDC20, CDCA3, CDCA8, CDK1, CDKN3, CENPA, CENPE, CENPF, CENPN, CENPW, CEP55, CKAP2, CKS1B, CKS2, DLGAP5, GTSE1, H2AZ1, HMGB2, HMMR, KIF2C, KPNA2, MAD2L1, NEK2, NUF2, NUSAP1, PBK, PLK1, PRC1, PTTG1, RACGAP1, RANBP1, RRM2, STMN1, TACC3, TOP2A, TPX2, TROAP, TUBA1B, UBE2C, UBE2T

Column: Table_3.xls-MP_list_CRC2IBD-CRC_Epithelial_MP_2
Genes (47): ACAP1, ARHGDIB, CCL5, CD2, CD37, CD3D, CD3E, CD3G, CD48, CD52, CD53, CD6, CD69, CD7, CLEC2D, CORO1A, CXCR4, CYTIP, EVI2A, EVL, GIMAP7, GMFG, GPR171, GPR183, GYPC, HCST, IKZF1, IL7R, ITM2A, KLRB1, LAPTM5, LCK, LCP1, LIMD2, LTB, NCOR2, PTPRC, RAC2, RGS1, RHOH, SAMSN1, SLA, SLC2A3, SPOCK2, SRGN, TSC22D3, VIM

Column: Table_3.xls-MP_list_CRC2IBD-IBD_Epithelial_MP_1
Genes (45): ARHGDIB, ATP5F1E, ATP5MC2, ATP5MG, BATF, CCL5, CD2, CD247, CD3D, CD3G, CD52, CD69, CD7, CD96, CORO1A, CST7, CTLA4, CXCR4, EVI2A, EVL, FYB1, FYN, GMFG, IL2RG, JPT1, KLRB1, LAPTM5, LAT, LCK, LCP1, LIMD2, LTB, MCUB, NCOR2, PCLAF, PTPRC, RAC2, RACK1, RORA, SH2D1A, SIT1, SPOCK2, SRGN, TNFRSF18, ZEB2

Column: Table_4.xls-MP_list_CRC2IBD_immune-CRC_immune_CRC_MP_1
Genes (50): ASF1B, ASPM, AURKB, BIRC5, CCNA2, CCNB2, CDC20, CDCA3, CDCA5, CDCA8, CDK1, CDKN3, CDT1, CENPA, CENPE, CENPF, CENPU, CKS1B, CLSPN, DHFR, DLGAP5, GINS2, GTSE1, HMGB2, HMMR, KIF23, KIF2C, KIFC1, MAD2L1, MKI67, MND1, MYBL2, NCAPG, NUF2, NUSAP1, PCNA, PKMYT1, PTTG1, RRM2, SHCBP1, SPC25, STMN1, TK1, TOP2A, TPX2, TYMS, UBE2C, UBE2T, UHRF1, ZWINT

Column: Table_4.xls-MP_list_CRC2IBD_immune-CRC_immune_CRC_MP_2
Genes (47): ALOX5AP, ANXA1, AQP3, ARL4C, BATF, BIRC3, CCL4, CCL5, CD27, CD40LG, CD69, CLIC3, CRIP1, CST7, CTSC, CTSW, CXCR6, DUSP2, DUSP4, ENTPD1, GATA3, GBP5, GPR171, GZMA, GZMB, ICOS, IL2RB, IL7R, ITM2A, KLRB1, KLRD1, LAIR2, LTB, LY6E, MATK, NKG7, PMAIP1, PRDM1, PRF1, RUNX3, S100A4, SLAMF1, TBC1D4, TIGIT, TMIGD2, TNFRSF18, TNFRSF9

Column: Table_4.xls-MP_list_CRC2IBD_immune-CRC_immune_CRC_MP_3
Genes (50): ACP5, ADAP2, APOC1, APOE, C1QA, C1QB, C1QC, CAPG, CCL18, CD14, CD163, CD68, CREG1, CSF1R, CTSB, CTSD, CTSL, CYP27A1, FBP1, FCER1G, FCGR1A, FCGR2A, FCGR3A, FOLR2, FPR3, GM2A, GPNMB, GPR34, IGSF6, LGMN, LILRB4, LIPA, MMP12, MRC1, MS4A4A, MS4A6A, MS4A7, MSR1, NPL, OTOA, PLA2G7, PLD3, SDS, SLC40A1, SLCO2B1, SPP1, STAB1, TREM2, TYROBP, VSIG4

Column: Table_4.xls-MP_list_CRC2IBD_immune-CRC_immune_CRC_MP_4
Genes (50): AIF1, CD1C, CD1E, CD300E, CD36, CD86, CFP, CLEC10A, CLEC12A, CLEC4A, CLEC4E, CLEC7A, CPVL, CSF1R, CSF2RA, CSTA, CYBB, FCER1G, FCN1, FGL2, FGR, FPR1, HCK, HLA-DPA1, HLA-DPB1, HLA-DQA1, HLA-DQB1, HLA-DRA, HLA-DRB1, HLA-DRB5, IGSF6, JAML, LGALS2, LILRB2, LST1, LYZ, MNDA, MPEG1, MS4A6A, NCF2, NRG1, RGS18, S100A12, S100A8, S100A9, SLC11A1, SPI1, TYMP, TYROBP, VCAN

Column: Table_4.xls-MP_list_CRC2IBD_immune-CRC_immune_CRC_MP_5
Genes (47): ADAM28, AFF3, BANK1, BCL7A, BLK, CD19, CD22, CD40, CD69, CD72, CD74, CD79A, CD79B, CD83, CHI3L2, CR2, FCER2, FCRL1, FCRLA, GPR18, HHEX, HLA-DMA, HLA-DMB, HLA-DOA, HLA-DPA1, HLA-DPB1, HLA-DQA1, HLA-DQA2, HLA-DQB1, HLA-DRA, HLA-DRB1, HLA-DRB5, IRF8, LTB, LY9, MS4A1, NEIL1, P2RX5, PAX5, PHACTR1, SELL, SPIB, STAG3, SWAP70, TCL1A, TNFRSF13C, VPREB3

Column: Table_4.xls-MP_list_CRC2IBD_immune-CRC_immune_CRC_MP_6
Genes (36): ABCB9, ANKRD28, CADM1, CCR10, CD27, CD38, CD79A, CHPF, CHST2, CIBAR2, DERL3, FCRL5, FKBP11, H1-2, HERPUD1, HSP90B1, IGLL5, JCHAIN, JSRP1, KCNN3, LY96, MZB1, PDK1, PIM2, POU2AF1, RAB30, SDC1, SEC11C, SLAMF7, SPAG4, SSR4, THEMIS2, TNFRSF17, TXNDC5, XBP1, ZBP1

Column: Table_4.xls-MP_list_CRC2IBD_immune-CRC_immune_CRC_MP_7
Genes (47): ACSL1, AQP9, BCAT1, BCL2A1, CCL20, CCL3, CCL4, CCL4L2, CCRL2, CD300E, CLEC4E, CTSL, CXCL2, CXCL3, CXCL8, DRAM1, EREG, FCER1G, FCGR2A, G0S2, GK, GPR84, HILPDA, ICAM1, IER3, IL1A, IL1B, IL1RN, IL6, INHBA, KYNU, MMP19, NAMPT, NINJ1, NLRP3, OLR1, PLAUR, PLEK, PTGS2, S100A12, SLC11A1, SOD2, TIMP1, TLR2, TNFAIP6, TREM1, VEGFA

Column: Table_4.xls-MP_list_CRC2IBD_immune-IBD_immune_IBD_MP_1
Genes (27): BICDL1, CEMIP2, FYB1, IL7R, MATR3, MT-ATP6, MT-ATP8, MT-CO1, MT-CO2, MT-CO3, MT-CYB, MT-ND1, MT-ND2, MT-ND3, MT-ND4, MT-ND4L, MT-ND5, MT-ND6, NRDC, NUP58, OTULIN, PGGHG, PPP4R3A, SARAF, SIK1, TUT4, WAPL

Column: Table_4.xls-MP_list_CRC2IBD_immune-IBD_immune_IBD_MP_2
Genes (38): ADTRP, ATP5F1B, ATP5F1D, ATP5F1E, ATP5IF1, ATP5MC2, ATP5MC3, ATP5ME, ATP5MF, ATP5MG, ATP5MK, BATF, BORCS5, ELOB, FCMR, FYB1, GIMAP1, GIMAP5, GPX1, IL2RG, IL7R, JPT1, LTB, MATR3, MRPL57, MT-CO1, NSMCE3, PTPRCAP, RACK1, S100A4, SARAF, SELENOK, SF3B6, SNU13, SPN, SRPRA, TNFRSF18, TNFRSF4
